Gene lists read by software from the paper's tables and supplementary files (Rummagene). Names were converted to human gene symbols, whatever the organism studied; row order is not kept.

Genes (92): DVL1, CASP8, RELA, IGF1, BRAF, WNT1, IGF1R, TGFBR1, CASP9, BCL2, APC, SRC, MAP2K1, MAPK14, KIT, MDM2, MAP3K5, CDKN2B, ITGAV, JUN, KRAS, LEF1, MAPK1, FASLG, BCL2L1, PIK3CA, CCNE1, BCAR1, FZD1, TGFBR2, BAX, NFKB2, ITGB1, NFKB1, CCND3, CYCS, GSK3B, CRK, CDKN2A, TP53, MAX, FAS, CDKN1B, PTEN, EGFR, RAC1, TGFB1, FOS, FGF2, SMAD4, VEGFA, TCF3, CDK4, PIK3R1, FN1, CDKN1A, GRB2, ELK1, PTK2, AKT1, MAPK8, NRAS, ABL1, CDK2, FADD, E2F1, CDC42, MAPK3, ERBB2, KDR, SOS1, CTNNB1, ITGB3, PTK2B, MYC, HRAS, ITGA2B, CCND1, SPP1, CCND2, RB1, RHOA, CDH1, SHC1, BCL2L11, FYN, RAF1, NFKBIA, BID, COL1A1, AKT2, HGF
Column: 12929_2024_1060_MOESM2_ESM.xls-Supplementary_Table_4-DeltaCT_values_of_target_genes_normalized_to_GAPDH_in_HCT116_cells_treated_with_or_without_TAK-981; 12929_2024_1060_MOESM2_ESM.xls-Supplementary_Table_5-Fold-change_in_target_gene_expression_after_TAK-981_treatment_in_HCT_116_cells

Genes (15): CCND1, IGF1R, CRK, FYN, NRAS, MYC, TCF3, CYCS, SPP1, FAS, MDM2, ITGB3, CDH1, FADD, KRAS
Column: 12929_2024_1060_MOESM2_ESM.xls-Supplementary_Table_6-Normalized_Z-scores_of_significant_DEGs_in_HCT116_cells_treated_with_TAK-981

Paper: PMC11238369
